Paper: PMC7289892
Source: Rummagene, which extracts columns of genes from supplementary tables. Genes are given as human symbols even where the study used another organism, and not in the table's order.

Column: 41467_2020_16768_MOESM4_ESM.xlsx-Fig_1-Fig_1b
Genes (22): ODC1, IFI6, CCDC92, CD9, ANXA2R, AKT3, IFITM3, FLT1, IFIH1, MICB, IRF1, CTCFL, CCND3, CX3CL1, PFKFB3, BTN3A3, IRF7, SLC16A1, TMEM268, MAP3K5, DCP1A, GBP2

Column: 41467_2020_16768_MOESM4_ESM.xlsx-Fig_1-Fig_1c; 41467_2020_16768_MOESM4_ESM.xlsx-Supplementary_Fig_1-Supplementary_Fig_1a; 41467_2020_16768_MOESM4_ESM.xlsx-Supplementary_Fig_1-Supplementary_Fig_1b; 41467_2020_16768_MOESM4_ESM.xlsx-Supplementary_Fig_1-Supplementary_Fig_1c; 41467_2020_16768_MOESM4_ESM.xlsx-Supplementary_Fig_2-Supplementary_Fig_2b; and 2 more
Genes (8): AKT3, DCP1A, FLT1, BTN3A3, ODC1, CCDC92, GBP2, PFKFB3

Column: 41467_2020_16768_MOESM4_ESM.xlsx-Fig_3-Fig_3a
Genes (10): GBP2, BTN3A3, IFITM3, ODC1, AKT3, DCP1A, MAP3K5, FLT1, CCDC92, PFKFB3

Column: 41467_2020_16768_MOESM4_ESM.xlsx-Fig_3-Fig_3b; 41467_2020_16768_MOESM4_ESM.xlsx-Supplementary_Fig_9-Supplementary_Fig_9a
Genes (9): ODC1, GBP2, CCDC92, FLT1, AKT3, MAP3K5, PFKFB3, BTN3A3, DCP1A

Column: 41467_2020_16768_MOESM4_ESM.xlsx-Fig_3-Fig_3d
Genes (10): BTN3A3, FLT1, MAP3K5, BST2, GBP2, PFKFB3, CCDC92, DCP1A, ODC1, AKT3

Column: 41467_2020_16768_MOESM4_ESM.xlsx-Supplementary_Table_2-Supplementary_Table_2
Genes (10): ODC1, FLT1, MAP3K5, PFKFB3, GBP2, IFI6, BTN3A3, DCP1A, AKT3, CCDC92
